Gene lists read by software from the paper's tables and supplementary files (Rummagene). Names were converted to human gene symbols, whatever the organism studied; row order is not kept.

Genes (14): KRTAP4-5, TP53, PIK3CA, NFE2L2, PRSS3, PTEN, BCLAF1, KRAS, MUC4, FBXW7, BRAF, IDH1, KRTAP9-1, NRAS
Column: elife-21778.nxml--Gene_name
Caption: closer at the top-15 ncdDetect protein-coding candidates, we find that nine are COSMIC genes (**Appendix 1—table 1**)  Analysis of the top 15 ncdDetect protein-coding candidates.DOI: http://dx.doi.org/10.7554/eLife.21778.047TP53PIK3CAKRASPTENPRSS3MUC4KRTAP9-1BRAFIDH1KRTAP4-5NRASAL390778.1NFE2L2FBXW7BCLAF1

Paper: PMC5440169
